Paper: PMC10040611
Gene lists read by software from the paper's tables and supplementary files (Rummagene). Names were converted to human gene symbols, whatever the organism studied; row order is not kept.

Column: fcell-11-1151790.nxml--Antibody; Table1.DOCX-0-Markers; Table2.DOCX-0-Markers
Caption: included in the staining assays. The complete details of primary antibodies are summarized in **Table 1**  Summary of primary antibodiesTFF2TFF3MUC2MUC5ACMUC6CDX2SOX2
Genes (7): CDX2 MUC2 MUC5AC MUC6 SOX2 TFF2 TFF3
